Paper: PMC11385644
Source: Rummagene, which extracts columns of genes from supplementary tables. Genes are given as human symbols even where the study used another organism, and not in the table's order.

Column: develop-151-202448-s1.pdf-6-Unnamed_0
Genes (9): LMNB1, NEFL, MRC1, S100B, GFAP, PECAM1, ACTB, MOG, CNP

Column: develop-151-202448-TableS2.xlsx-dRNA_PLPs_gallus-Gene
Genes (56): DLX1, ERBB4, CHL1, DLX5, PAX7, WNT7B, SATB1, NFIX, SYT4, DACH2, NR2F2, RORB, NHLH1, LUZP2, ALCAM, NRN1, SST, BCL11A, SCG3, PROX1, NRP1, TENM3, MEIS2, MAP2, NPY, PTN, ZFHX3, CNR1, NEUROD6, VSTM2A, ADARB2, BCL11B, ATP2B1, KCNH5, CRABP1, NEFM, NRP2, SV2A, DMBX1, RORA, SLC6A1, FABP7, SATB2, PENK, BHLHE23, WT1, PPP1R9B, TNC, SP9, PPP1R1B, CD47, NMRK2, CCK, PPP1R17, DLX2, SOX6

Column: develop-151-202448-TableS12.xlsx-codebook_Chicken_OT-GAD1
Genes (86): SLC15A2, VWF, DACH2, PPP1R17, DMBX1, CCK, TOP2A, SATB1, SV2A, SP9, CCNO, NMRK2, CHL1, ADARB2, BHLHE23, PLP1, PDGFRA, ADGRL2, SLC17A6, TBR1, PPP1R9B, ALDH1A2, WNT7B, NRP2, HBA1, TNC, CTCF, GALNT17, DLX5, ATP2B1, AQP4, NSG1, RTN1, NR2F2, WT1, RSPH1, COL1A1, RP9, OLIG2, SCG3, GAPDH, NEUROD6, LAMA4, TENM3, SATB2, LUZP2, ISLR2, NRXN3, KCNH5, ZFHX3, NHLH1, DLX2, PPP1R1B, ALCAM, ZEB2, NPY, AQP1, MEIS2, CD47, BCL11A, RGMA, PTN, ERBB4, PAX7, SST, CCL4, BCL11B, PROX1, RORA, DLX1, NEFM, VSTM2A, SYT4, PENK, FABP7, MAP2, RORB, RPS12, NRP1, SLC6A1, EPHA3, NFIX, CNR1, RPL7, NRN1, SOX6
